Gene lists read by software from the paper's tables and supplementary files (Rummagene). Names were converted to human gene symbols, whatever the organism studied; row order is not kept.

Genes (6): NRXN3 FABP4 LAMC3 APC NTRK2 GET3
Column: 41598_2023_Article_39874.nxml--Gene_name; 41598_2023_Article_39874.nxml--Gene_Name
Caption: mucosae, PBLs, and in the colonic lesions from patients with AAD or CRC (Table **3**)  Somatic variants analyzed with SuperSelective primers by ddPCRAPCLAMC3NRXN3ASNA1NTRK2FABP4

Paper: PMC10624686
